Paper: PMC5570525
Source: Rummagene, which extracts columns of genes from supplementary tables. Genes are given as human symbols even where the study used another organism, and not in the table's order.

Column: NIHMS70428-supplement-Supplementary_Tables.xlsx-ST-3-Unnamed_3
Caption: amongst 5,387 individuals from the EPICOR (N=514), KORA (N=2,193) and LOLIPOP (N=2,680) population studies (**Supplementary Information Tables 1 and 2**)
Genes (209): ABCC5, ABCG1, ACADVL, ACKR1, ACOX2, ACSBG1, AHDC1, AIM2, AKAP1, AKAP10, ANAPC16, ANGPT4, ANKRD11, ANKRD33B, ANXA1, APBA2, AQP3, ARID1B, ATG4D, ATP10A, ATXN1, AXIN1, BBS2, BCAN, BCL3, BCL6, BCL9L, BCO2, BEND7, BSCL2, CARD10, CBFA2T3, CCDC141, CD247, CD82, CDC42EP3, CDIP1, CEP135, CHD3, CHD4, CIROZ, CLMP, CLUH, CNTN1, COA8, COASY, CPNE6, CPSF4L, CPT1A, CREB3L3, CRELD2, CRHR2, CRTC2, CSNK2B, CTSD, CUX1, DAPK2, DAZAP1, DCN, DEDD2, DENND4B, DHCR24, DLEC1, DRAM1, DUS2, EAF2, EEFSEC, EFCC1, ELOVL3, EML5, ETS1, ETV4, EXOC2, FAM53B, FLT4, FSD2, GABBR1, GOLIM4, GPR15LG, GPR68, GSE1, HDAC4, HNRNPUL1, HSPA2, ICA1, IGFBP6, IL5RA, INHBC, JARID2, KCNQ1, KIAA0319L, KLHL18, KRT13, KRT80, LBH, LDB1, LGALS3BP, LMNA, LOXL2, LPIN1, LY6G6F, MAD1L1, MAF, MAN2A2, MAP3K2, MEOX1, MGAT4A, MIDEAS, MINDY1, MLLT1, MUC4, MYO5C, MYO9B, NACC2, NAP1L4, NFATC2IP, NFE2L1, NFE2L2, NFIA, NFKBIE, NHERF1, NHERF2, NOD2, NPM1, NT5DC2, P4HB, PAFAH1B1, PAG1, PCGF5, PDE4DIP, PHGDH, PHOSPHO1, PIK3IP1, PKN1, PLBD1, PMP2, PRDM11, PRICKLE2, PRKAR1B, PRR5L, PRRC2B, PTPRE, RAB40C, RARA, RFC2, RHBDF2, RMI2, RNASE10, RNF145, ROPN1L, RPL10L, RPS6KA2, S100A2, S1PR1, SBNO2, SCN8A, SDF4, SH2B2, SKI, SLC11A1, SLC16A3, SLC1A5, SLC34A1, SLC41A1, SLC43A1, SLC45A4, SLC7A11, SLC7A5, SLCO3A1, SMARCA4, SMC3, SND1, SNX20, SOCS3, SPATA21, SPIRE2, SREBF1, SRRM1, ST7, STAT5A, STING1, STK40, SULT1C2, SYNGR1, SYNJ2, TAB1, TGFA, TIE1, TMEM63A, TNFRSF8, TOX2, TRIO, TRIP6, UBAC1, UBE2L5, UFM1, UGGT1, UPF1, USP22, VMP1, VPS25, WRAP73, ZAP70, ZC3H14, ZC3H3, ZEB2, ZNF48, ZPLD1, ZZEF1

Column: NIHMS70428-supplement-Supplementary_Tables.xlsx-ST-4-Unnamed_3
Caption: amongst 5,387 individuals from the EPICOR (N=514), KORA (N=2,193) and LOLIPOP (N=2,680) population studies (**Supplementary Information Tables 1 and 2**)
Genes (184): ABCC5, ABCG1, ACADVL, ACKR1, ACOX2, ACSBG1, AHDC1, AKAP1, AKAP10, ANAPC16, ANGPT4, ANKRD11, ANXA1, APBA2, AQP3, ARID1B, ATG4D, ATP10A, ATXN1, AXIN1, BBS2, BCAN, BCL3, BCL6, BCL9L, BCO2, BEND7, BSCL2, CARD10, CBFA2T3, CCDC141, CD247, CD82, CDC42EP3, CDIP1, CEP135, CHD3, CHD4, CIROZ, CLMP, CLUH, CNTN1, COA8, CPNE6, CPSF4L, CPT1A, CREB3L3, CRELD2, CTSD, DAPK2, DCN, DEDD2, DHCR24, DLEC1, DRAM1, DUS2, EAF2, EEFSEC, EFCC1, ELOVL3, ETS1, EXOC2, FAM53B, FLT4, FSD2, GABBR1, GOLIM4, GPR15LG, GPR68, GSE1, HDAC4, HNRNPUL1, HSPA2, ICA1, IGFBP6, IL5RA, INHBC, JARID2, KCNQ1, KIAA0319L, KLHL18, KRT13, LBH, LGALS3BP, LMNA, LOXL2, LPIN1, LY6G6F, MAD1L1, MAF, MAN2A2, MAP3K2, MEOX1, MGAT4A, MIDEAS, MINDY1, MLLT1, MUC4, MYO5C, MYO9B, NACC2, NFATC2IP, NFE2L1, NFE2L2, NFIA, NHERF1, NHERF2, NOD2, NPM1, NT5DC2, P4HB, PCGF5, PDE4DIP, PHGDH, PHOSPHO1, PIK3IP1, PKN1, PLBD1, PMP2, PRDM11, PRICKLE2, PRKAR1B, PRR5L, PRRC2B, PTPRE, RARA, RFC2, RHBDF2, RMI2, RNASE10, RNF145, ROPN1L, RPL10L, RPS6KA2, S100A2, S1PR1, SBNO2, SCN8A, SDF4, SH2B2, SKI, SLC11A1, SLC1A5, SLC34A1, SLC41A1, SLC43A1, SLC45A4, SLC7A11, SLC7A5, SLCO3A1, SMC3, SND1, SOCS3, SPATA21, SREBF1, SRRM1, ST7, STING1, STK40, SULT1C2, SYNJ2, TAB1, TGFA, TIE1, TMEM63A, TNFRSF8, TOX2, TRIO, TRIP6, UBE2L5, UFM1, UGGT1, UPF1, USP22, VMP1, VPS25, WRAP73, ZAP70, ZC3H14, ZC3H3, ZEB2, ZNF48, ZPLD1, ZZEF1

Column: NIHMS70428-supplement-Supplementary_Tables.xlsx-ST-8-Unnamed_3
Caption: amongst 5,387 individuals from the EPICOR (N=514), KORA (N=2,193) and LOLIPOP (N=2,680) population studies (**Supplementary Information Tables 1 and 2**)
Genes (156): ABCC5, ABCG1, ACADVL, ACKR1, ACOX2, ACSBG1, AKAP10, ANAPC16, ANGPT4, ANKRD11, ANXA1, APBA2, AQP3, ARID1B, ATG4D, ATP10A, AXIN1, BBS2, BCAN, BCL3, BCL9L, BCO2, BEND7, BSCL2, CARD10, CBFA2T3, CD247, CD82, CDC42EP3, CEP135, CHD3, CIROZ, CLMP, CLUH, CNTN1, CPNE6, CPSF4L, CPT1A, CREB3L3, CRELD2, CTSD, DAPK2, DCN, DEDD2, DHCR24, DRAM1, DUS2, EAF2, EEFSEC, EFCC1, ELOVL3, EXOC2, FAM53B, FLT4, FSD2, GABBR1, GOLIM4, GPR15LG, GPR68, GSE1, HSPA2, ICA1, IGFBP6, IL5RA, JARID2, KIAA0319L, KLHL18, LBH, LGALS3BP, LMNA, LOXL2, LPIN1, LY6G6F, MAD1L1, MAF, MAN2A2, MAP3K2, MEOX1, MIDEAS, MUC4, MYO5C, MYO9B, NACC2, NFATC2IP, NFE2L1, NFE2L2, NFIA, NHERF1, NHERF2, NOD2, NPM1, NT5DC2, P4HB, PCGF5, PDE4DIP, PHGDH, PHOSPHO1, PIK3IP1, PKN1, PLBD1, PRDM11, PRICKLE2, PRR5L, PRRC2B, PTPRE, RARA, RFC2, RHBDF2, RMI2, RNASE10, RNF145, ROPN1L, RPL10L, RPS6KA2, S100A2, S1PR1, SBNO2, SDF4, SH2B2, SLC11A1, SLC1A5, SLC34A1, SLC41A1, SLC43A1, SLC45A4, SLC7A11, SLC7A5, SLCO3A1, SMC3, SOCS3, SPATA21, SREBF1, ST7, STING1, STK40, SULT1C2, SYNJ2, TAB1, TGFA, TIE1, TMEM63A, TOX2, TRIO, UFM1, UGGT1, UPF1, USP22, VMP1, VPS25, WRAP73, ZC3H14, ZC3H3, ZEB2, ZNF48, ZPLD1, ZZEF1

Column: NIHMS70428-supplement-Supplementary_Tables.xlsx-ST-10-Unnamed_3; NIHMS70428-supplement-Supplementary_Tables.xlsx-ST-11-Unnamed_3; NIHMS70428-supplement-Supplementary_Tables.xlsx-ST-13-Unnamed_3; NIHMS70428-supplement-Supplementary_Tables.xlsx-ST-14-Unnamed_3; NIHMS70428-supplement-Supplementary_Tables.xlsx-ST-19-Nearest_gene; and 1 more
Caption: amongst 5,387 individuals from the EPICOR (N=514), KORA (N=2,193) and LOLIPOP (N=2,680) population studies (**Supplementary Information Tables 1 and 2**)
Genes (164): ABCC5, ABCG1, ACADVL, ACKR1, ACOX2, ACSBG1, AHDC1, AKAP10, ANAPC16, ANGPT4, ANKRD11, ANXA1, APBA2, AQP3, ARID1B, ATG4D, ATP10A, AXIN1, BBS2, BCAN, BCL3, BCL6, BCL9L, BCO2, BEND7, BSCL2, CARD10, CBFA2T3, CD247, CD82, CDC42EP3, CEP135, CHD3, CIROZ, CLMP, CLUH, CNTN1, CPNE6, CPSF4L, CPT1A, CREB3L3, CRELD2, CTSD, DAPK2, DCN, DEDD2, DHCR24, DLEC1, DRAM1, DUS2, EAF2, EEFSEC, EFCC1, ELOVL3, EXOC2, FAM53B, FLT4, FSD2, GABBR1, GOLIM4, GPR15LG, GPR68, GSE1, HDAC4, HSPA2, ICA1, IGFBP6, IL5RA, JARID2, KCNQ1, KIAA0319L, KLHL18, LBH, LGALS3BP, LMNA, LOXL2, LPIN1, LY6G6F, MAD1L1, MAF, MAN2A2, MAP3K2, MEOX1, MIDEAS, MUC4, MYO5C, MYO9B, NACC2, NFATC2IP, NFE2L1, NFE2L2, NFIA, NHERF1, NHERF2, NOD2, NPM1, NT5DC2, P4HB, PCGF5, PDE4DIP, PHGDH, PHOSPHO1, PIK3IP1, PKN1, PLBD1, PRDM11, PRICKLE2, PRR5L, PRRC2B, PTPRE, RARA, RFC2, RHBDF2, RMI2, RNASE10, RNF145, ROPN1L, RPL10L, RPS6KA2, S100A2, S1PR1, SBNO2, SDF4, SH2B2, SLC11A1, SLC1A5, SLC34A1, SLC41A1, SLC43A1, SLC45A4, SLC7A11, SLC7A5, SLCO3A1, SMC3, SND1, SOCS3, SPATA21, SREBF1, ST7, STING1, STK40, SULT1C2, SYNJ2, TAB1, TGFA, TIE1, TMEM63A, TOX2, TRIO, TRIP6, UBE2L5, UFM1, UGGT1, UPF1, USP22, VMP1, VPS25, WRAP73, ZC3H14, ZC3H3, ZEB2, ZNF48, ZPLD1, ZZEF1

Column: NIHMS70428-supplement-Supplementary_Tables.xlsx-ST-12-Unnamed_5
Caption: amongst 5,387 individuals from the EPICOR (N=514), KORA (N=2,193) and LOLIPOP (N=2,680) population studies (**Supplementary Information Tables 1 and 2**)
Genes (148): ABCC5, ACOX2, ACSBG1, ANAPC16, ANGPT4, ANKRD11, ANXA1, APBA2, AQP3, ARID1B, ATG4D, ATP10A, AXIN1, BBS2, BCAN, BCL3, BCL6, BCL9L, BCO2, BEND7, BSCL2, CARD10, CBFA2T3, CD247, CD82, CDC42EP3, CEP135, CIROZ, CLMP, CLUH, CNTN1, CPNE6, CPSF4L, CPT1A, CRELD2, CTSD, DAPK2, DCN, DHCR24, DLEC1, DRAM1, DUS2, EAF2, EEFSEC, EFCC1, ELOVL3, FAM53B, FLT4, FSD2, GABBR1, GOLIM4, GPR15LG, GPR68, GSE1, HDAC4, HSPA2, ICA1, IGFBP6, IL5RA, KCNQ1, KIAA0319L, KLHL18, LBH, LGALS3BP, LMNA, LOXL2, LPIN1, LY6G6F, MAD1L1, MAF, MAN2A2, MEOX1, MIDEAS, MUC4, MYO5C, MYO9B, NACC2, NFATC2IP, NFE2L1, NFE2L2, NFIA, NHERF1, NHERF2, NOD2, NPM1, NT5DC2, P4HB, PCGF5, PDE4DIP, PHGDH, PHOSPHO1, PKN1, PLBD1, PRDM11, PRICKLE2, PRRC2B, PTPRE, RARA, RFC2, RHBDF2, RMI2, RNASE10, ROPN1L, RPL10L, RPS6KA2, S1PR1, SBNO2, SDF4, SH2B2, SLC11A1, SLC34A1, SLC41A1, SLC43A1, SLC45A4, SLC7A11, SLC7A5, SLCO3A1, SMC3, SND1, SOCS3, SPATA21, SREBF1, ST7, STING1, STK40, SULT1C2, SYNJ2, TAB1, TGFA, TIE1, TMEM63A, TOX2, TRIO, TRIP6, UBE2L5, UFM1, UGGT1, UPF1, USP22, VMP1, VPS25, WRAP73, ZC3H14, ZC3H3, ZEB2, ZNF48, ZPLD1, ZZEF1

Column: NIHMS70428-supplement-Supplementary_Tables.xlsx-ST-16-Unnamed_3; NIHMS70428-supplement-Supplementary_Tables.xlsx-ST-18-Unnamed_3
Caption: amongst 5,387 individuals from the EPICOR (N=514), KORA (N=2,193) and LOLIPOP (N=2,680) population studies (**Supplementary Information Tables 1 and 2**)
Genes (26): ABCG1, AKAP10, ANXA1, ATG4D, AXIN1, BBS2, CD82, CPSF4L, DAPK2, DHCR24, DUS2, GABBR1, IL5RA, LGALS3BP, LY6G6F, MAN2A2, MAP3K2, NHERF1, PHGDH, PIK3IP1, PRR5L, SDF4, SREBF1, STING1, ZNF48, ZZEF1

Column: NIHMS70428-supplement-Supplementary_Tables.xlsx-ST-16-Unnamed_5; NIHMS70428-supplement-Supplementary_Tables.xlsx-ST-18-Unnamed_5
Caption: amongst 5,387 individuals from the EPICOR (N=514), KORA (N=2,193) and LOLIPOP (N=2,680) population studies (**Supplementary Information Tables 1 and 2**)
Genes (33): ABCG1, AKAP10, ANXA1, AZIN1, BBS2, CD300LF, CDC42EP4, CTNS, CXXC5, DAPK2, DDX28, DHCR24, DPEP2, DUS2, FES, GABBR1, HOXA5, HSPA1L, IL5RA, LGALS3BP, MAP3K2, PGAP6, PHGDH, S1PR5, SELENOM, SKAP2, SPNS3, SREBF1, TNFRSF18, TNFRSF4, TSPAN18, UBE2E3, ZBTB42

Column: NIHMS70428-supplement-Supplementary_Tables.xlsx-ST-17-Unnamed_3; NIHMS70428-supplement-Supplementary_Tables.xlsx-ST-19-eQTL_Nearest_gene
Caption: amongst 5,387 individuals from the EPICOR (N=514), KORA (N=2,193) and LOLIPOP (N=2,680) population studies (**Supplementary Information Tables 1 and 2**)
Genes (19): ABCC5, ABCG1, AKAP10, ANXA1, AXIN1, BBS2, DAPK2, DHCR24, DUS2, GABBR1, IL5RA, KIAA0319L, LGALS3BP, LMNA, MAP3K2, NOD2, PHGDH, SREBF1, STING1

Column: NIHMS70428-supplement-Supplementary_Tables.xlsx-ST-19-Illumina_gene
Caption: amongst 5,387 individuals from the EPICOR (N=514), KORA (N=2,193) and LOLIPOP (N=2,680) population studies (**Supplementary Information Tables 1 and 2**)
Genes (132): ABCC5, ABCG1, ACKR1, ACOX2, ACSBG1, AHDC1, AKAP10, ANGPT4, ANKRD11, ANXA1, APBA2, ARID1B, ATG4D, ATP10A, AXIN1, BBS2, BCL3, BCL6, BCL9L, BEND7, BLCAP, BSCL2, CBFA2T3, CD247, CD82, CEP135, CHD3, CIROZ, CLMP, CLUH, CPNE6, CPSF4L, CPT1A, CREB3L3, DAPK2, DCN, DEDD2, DHCR24, DLEC1, DPEP2, EAF2, EEFSEC, EFCC1, ELOVL3, FAM53B, FLT4, FSD2, GABBR1, GOLIM4, GPR15LG, GPR68, HDAC4, HOXA3, HSPA2, ICA1, IGFBP6, IL5RA, JARID2, KCNQ1, KIAA0319L, KLHL18, LGALS3BP, LOXL2, MAD1L1, MAN2A2, MIDEAS, MUC4, MYO5C, MYO9B, NACC2, NFE2L1, NFE2L2, NFIA, NHERF1, NOD2, NPM1, NT5DC2, P4HB, PCGF5, PDE4DIP, PHGDH, PHOSPHO1, PIK3IP1, PKN1, PLBD1, PRDM11, PRR5L, PTPRE, RARA, RFC2, RHBDF2, RNF145, ROPN1L, RPS6KA2, S100A2, S1PR1, SBNO2, SDF4, SH2B2, SLC11A1, SLC1A5, SLC41A1, SLC43A1, SLC45A4, SLC7A11, SLC7A5, SLCO3A1, SND1, SOCS3, SREBF1, STING1, STK40, SULT1C2, SYNJ2, SZRD1, TAB1, TGFA, TIE1, TMEM63A, TOX2, TRIO, TRIP6, UFM1, UGGT1, UPF1, USP22, VMP1, VPS25, WRAP73, ZC3H14, ZC3H3, ZNF48

Column: NIHMS70428-supplement-Supplementary_Tables.xlsx-ST-19-eQTL_Illumina_gene
Caption: amongst 5,387 individuals from the EPICOR (N=514), KORA (N=2,193) and LOLIPOP (N=2,680) population studies (**Supplementary Information Tables 1 and 2**)
Genes (17): ABCC5, ABCG1, AKAP10, ANXA1, AXIN1, BBS2, DAPK2, DHCR24, DUS2, GABBR1, IL5RA, KIAA0319L, LGALS3BP, NOD2, PHGDH, SREBF1, STING1

Column: NIHMS70428-supplement-Supplementary_Tables.xlsx-ST-19-eQTL_500kb_genes
Caption: amongst 5,387 individuals from the EPICOR (N=514), KORA (N=2,193) and LOLIPOP (N=2,680) population studies (**Supplementary Information Tables 1 and 2**)
Genes (23): ABCG1, AKAP10, ANXA1, AZIN2, BBS2, CD300LF, CDC42EP4, CXXC5, DAPK2, DHCR24, FES, GABBR1, HSPA1L, IL5RA, LGALS3BP, MAP3K2, PGAP6, PHGDH, S1PR5, SELENOM, SREBF1, TSPAN18, UBE2E3

Column: NIHMS70428-supplement-Supplementary_Tables.xlsx-ST-20-Candidate_gene
Caption: amongst 5,387 individuals from the EPICOR (N=514), KORA (N=2,193) and LOLIPOP (N=2,680) population studies (**Supplementary Information Tables 1 and 2**)
Genes (184): ABCC5, ABCG1, ACADVL, ACKR1, ACOX2, ACSBG1, AHDC1, AKAP10, ANAPC16, ANGPT4, ANKRD11, ANXA1, APBA2, AQP3, ARID1B, ATG4D, ATP10A, AXIN1, AZIN1, BBS2, BCAN, BCL3, BCL6, BCL9L, BCO2, BEND7, BSCL2, CARD10, CBFA2T3, CD247, CD300LF, CD82, CDC42EP3, CDC42EP4, CEP135, CHD3, CIROZ, CLMP, CLUH, CNTN1, CPNE6, CPSF4L, CPT1A, CREB3L3, CRELD2, CTNS, CTSD, CXXC5, DAPK2, DCN, DDX28, DEDD2, DHCR24, DLEC1, DPEP2, DRAM1, DUS2, EAF2, EEFSEC, EFCC1, ELOVL3, EXOC2, FAM53B, FES, FLT4, FSD2, GABBR1, GOLIM4, GPR15LG, GPR68, GSE1, HDAC4, HOXA5, HSPA1L, HSPA2, ICA1, IGFBP6, IL5RA, JARID2, KCNQ1, KIAA0319L, KLHL18, LBH, LGALS3BP, LMNA, LOXL2, LPIN1, LY6G6F, MAD1L1, MAF, MAN2A2, MAP3K2, MEOX1, MIDEAS, MUC4, MYO5C, MYO9B, NACC2, NFATC2IP, NFE2L1, NFE2L2, NFIA, NHERF1, NHERF2, NOD2, NPM1, NT5DC2, P4HB, PCGF5, PDE4DIP, PGAP6, PHGDH, PHOSPHO1, PIK3IP1, PKN1, PLBD1, PRDM11, PRICKLE2, PRR5L, PRRC2B, PTPRE, RARA, RFC2, RHBDF2, RMI2, RNASE10, RNF145, ROPN1L, RPL10L, RPS6KA2, S100A2, S1PR1, S1PR5, SBNO2, SDF4, SELENOM, SH2B2, SKAP2, SLC11A1, SLC1A5, SLC34A1, SLC41A1, SLC43A1, SLC45A4, SLC7A11, SLC7A5, SLCO3A1, SMC3, SND1, SOCS3, SPATA21, SPNS3, SREBF1, ST7, STING1, STK40, SULT1C2, SYNJ2, TAB1, TGFA, TIE1, TMEM63A, TNFRSF18, TNFRSF4, TOX2, TRIO, TRIP6, TSPAN18, UBE2E3, UBE2L5, UFM1, UGGT1, UPF1, USP22, VMP1, VPS25, WRAP73, ZBTB42, ZC3H14, ZC3H3, ZEB2, ZNF48, ZPLD1, ZZEF1

Column: NIHMS70428-supplement-Supplementary_Tables.xlsx-ST-21-Unnamed_0
Caption: amongst 5,387 individuals from the EPICOR (N=514), KORA (N=2,193) and LOLIPOP (N=2,680) population studies (**Supplementary Information Tables 1 and 2**)
Genes (34): ABCC5, ABCG1, ACADVL, ACOX2, AQP3, ATP10A, BCAN, CPT1A, DCN, DHCR24, ELOVL3, HSPA2, LMNA, LPIN1, NOD2, NPM1, P4HB, PHOSPHO1, PLBD1, RFC2, RPS6KA2, SLC11A1, SLC1A5, SLC34A1, SLC41A1, SLC43A1, SLC7A11, SLC7A5, SLCO3A1, SMC3, SREBF1, SYNJ2, TAB1, TRIP6

Column: NIHMS70428-supplement-Supplementary_Tables.xlsx-ST-27-Locus; NIHMS70428-supplement-Supplementary_Tables.xlsx-ST-28-Unnamed_3
Caption: amongst 5,387 individuals from the EPICOR (N=514), KORA (N=2,193) and LOLIPOP (N=2,680) population studies (**Supplementary Information Tables 1 and 2**)
Genes (153): ABCC5, ACOX2, ACSBG1, AHDC1, ANAPC16, ANGPT4, ANKRD11, ANXA1, APBA2, AQP3, ARID1B, ATG4D, ATP10A, AXIN1, BBS2, BCAN, BCL3, BCL6, BCL9L, BCO2, BEND7, BSCL2, CARD10, CBFA2T3, CD247, CD82, CDC42EP3, CEP135, CIROZ, CLMP, CLUH, CNTN1, CPNE6, CPSF4L, CPT1A, CRELD2, CTSD, DAPK2, DCN, DHCR24, DLEC1, DRAM1, DUS2, EAF2, EEFSEC, EFCC1, ELOVL3, FAM53B, FLT4, FSD2, GABBR1, GOLIM4, GPR15LG, GPR68, GSE1, HDAC4, HSPA2, ICA1, IGFBP6, IL5RA, KCNQ1, KIAA0319L, KLHL18, LBH, LGALS3BP, LMNA, LOXL2, LPIN1, LY6G6F, MAD1L1, MAF, MAN2A2, MAP3K2, MEOX1, MIDEAS, MUC4, MYO5C, MYO9B, NACC2, NFATC2IP, NFE2L1, NFE2L2, NFIA, NHERF1, NHERF2, NOD2, NPM1, NT5DC2, P4HB, PCGF5, PDE4DIP, PHGDH, PHOSPHO1, PIK3IP1, PKN1, PLBD1, PRDM11, PRICKLE2, PRR5L, PRRC2B, PTPRE, RARA, RFC2, RHBDF2, RMI2, RNASE10, RNF145, ROPN1L, RPL10L, RPS6KA2, S1PR1, SBNO2, SDF4, SH2B2, SLC11A1, SLC34A1, SLC41A1, SLC43A1, SLC45A4, SLC7A11, SLC7A5, SLCO3A1, SMC3, SND1, SOCS3, SPATA21, SREBF1, ST7, STING1, STK40, SULT1C2, SYNJ2, TAB1, TGFA, TIE1, TMEM63A, TOX2, TRIO, TRIP6, UBE2L5, UFM1, UGGT1, UPF1, USP22, VMP1, VPS25, WRAP73, ZC3H14, ZC3H3, ZEB2, ZNF48, ZPLD1, ZZEF1
